Gene lists read by software from the paper's tables and supplementary files (Rummagene). Names were converted to human gene symbols, whatever the organism studied; row order is not kept.

Genes (128): NPIPB15 POPDC2 ICOSLG TRAIP NABP1 CACNG6 GSTT2B KCNE5 HSD11B1 KDM6B TMEM86A TNFRSF12A TRPV2 PRR29 MMRN1 C3AR1 TNFAIP2 LAMA5 COL10A1 KCNH8 SGMS2 SEC14L6 RHBDF2 TCAP IL1B ATF3 ZSWIM7 ZNF165 GOLGA6L1 PRKD2 ARHGAP27 EPHA2 SERPINH1 BAZ1A CHRNB3 LSP1 TMC6 PEAR1 ZNF124 ARHGAP30 CCR1 YBEY RGR HSPA6 JUN LDAH MYH6 VASP IL17RA PLAUR OPRL1 FREM2 CCL2 PRTG HSPA1L FCGR2A NFKB1 G0S2 SACK1D CARD6 CD14 PLCH1 WDSUB1 NKG7 BTNL9 POSTN NOS3 PCDHB15 FPR1 TIPIN LRRC8C CCDC163 CARS2 IRF7 HK3 DHRS11 SPN ACP7 ARSL GSTZ1 MTHFS MYLK3 LIN28A ITGAX ISG20 TIMP4 ALDH1L2 UTS2R PPP1R15A DYNLRB2 PLAU DIABLO ACTC1 TINAGL1 SMIM24 PDGFRA SBNO2 ANGPT2 LCP2 TMEM272 CYB561D2 LDB3 NEXN TNFRSF1B DIPK1C IRF1 SERPINF2 CCL5 MYL4 S100A11 TTYH2 MYL7 MSLN PRTN3 SMOC1 HSPB1 SLC17A6 APOBR CITED1 COL20A1 WDHD1 BANK1 AP1M2 GOLGA8H CD5 ALOX15B TTN RERGL
Column: Table_8.XLSX-CUD_vs_Ctrl_UTBC_Nom_Sumstat-Supplementary_Table_8_Differentially_expressed_genes_in_CUD_vs_control_brain_BA9; Table_8.XLSX-CUD_vs_Ctrl_UTBC_Nom_Sumstat-Unnamed_1
Caption: 1.5 as cutoffs, 91 genes were downregulated and 87 genes upregulated (Supplementary Figure 4B; **Table 8**)  Click here for additional data file

Genes (19): CEACAM19 VAMP5 EGR1 BGN SOD3 LHFPL1 SYT2 ACER2 SLC16A3 DUSP2 VWC2L IL6R HEATR4 MS4A8 TGM2 PHKG1 LRRC3 GBP1 MYOZ1
Column: Table_5.XLSX-Cells_Cogenes-Supplementary_Table_5_DEGs_Convergently_Dysregulated_in_Morphine_Treated_Neurons_and_OUD_Brain_bolded_genes_convergently_dysregulated; Table_5.XLSX-Cells_Cogenes-Unnamed_1
Caption: concordantly dysregulated (e.g., concurrently up or down in both brains and cells; Figure 6; **Supplementary Table 5**)  Click here for additional data file

Genes (354): CEACAM19 ACTA2 ZNF619 ANO3 GPRC5A HKDC1 ACOT11 KCNIP4 PTPN14 CCDC134 TMEM176B MFAP3 KIF3B CCNA1 ZNF467 RBFOX2 SLC71A1 KCNH1 H2BC15 PARL TIGD7 TGM2 OSBPL10 RASEF YPEL4 AIFM2 CRYBG1 FBXL18 FGF7 RAB39A RGP1 KCNJ14 BGN TRPM3 CEBPD TRIM7 CYP51A1 CCDC39 EVC SPINT1 MAEL HAPLN2 HK3 PRKCA USP37 HSD17B14 NOP9 DRC1 PRKG2 VGLL2 ACBD4 SYT2 CLDN3 ZNF792 B3GALT5 ADAMTSL4 PLXNA4 ANKAR ATP10D CALY RIPK2 COL21A1 WNT3 GNG8 AFAP1 NOTCH2NLC CITED1 SRXN1 MMP9 UTF1 DYNLT4 APOE KIAA2012 NID2 CCDC87 MBTPS2 ADCY1 SNCG SLC6A13 SOCS1 GP1BA NPAS1 KCNA6 FXYD5 HERC2 FUT3 TNFAIP2 LRRC3 PLA2G4C INSRR RASD1 TMEM81 PTH2 WFDC1 NEUROG1 PCDHA4 CALML6 SLIT2 HK2 PYROXD2 APBA1 RARB CYP2J2 SPICE1 IMPG2 PCDHA7 CERS6 NTN5 H2BC6 TAGLN SNAI2 ZNF892 MYO7A ADCYAP1R1 HOGA1 HEG1 KIAA1210 REN ACER2 NAALAD2 KLHL34 LOC730098 UBAP1L TNFSF9 KCNN4 ANKRD1 SOCS7 INHBB LPAR3 C1QL1 MKX PCBP3 DEMA1 ZNF460 IMPG1 ANO4 TCIM MYO15B APBA2 UBE2V1 CHRM3 BIK REL ZSCAN20 OSGIN1 WDR81 PTDSS2 N4BP2L1 ADGRG2 XYLB NBPF20 SLC18A3 FAM135B RRAS C2orf66 RHBDL1 TPSB2 SNX32 TM4SF1 MLXIPL MCM2 DUSP2 ZNF449 LIAT1 GHR CDKN1C SLN SOD3 NYAP2 LHFPL1 HEATR4 ARRDC2 APLNR UCP3 MELTF MYOZ1 BMP3 SLC12A8 ALG11 KCP MYL1 SPRED3 SHPRH RAB11FIP1 OR2L13 ZNF534 MGP HDHD2 HES1 PGCKA1 SLC7A11 RDH16 ZNF728 MTCL3 KIF26B CNTNAP5 MAMDC2 NKPD1 RIMBP3 TLL1 RUNX2 NCCRP1 SIGIRR C11orf96 LTB4R HIPK4 ERICH2 RGR LSS PCDHA5 CXCL16 SMCR8 EGR1 FBXO2 FAM229A IL17B TJP2 MGAT2 MYL9 LYPD6B IDNK PRSS33 TRANK1 TMEM256 PRSS8 NOS1 SLC47A1 PCDHB8 PCDHB4 ABCA13 PHKG1 ABCA8 CACNG1 ZNF221 ITGA8 DNAH8 METTL18 ADPRH RTL6 GCSH PLAAT3 PCDHB6 DOK7 TMEM52 DNAH6 DIRAS3 USP44 VAMP5 MS4A8 PTPRC TMPPE EN1 HUNK SULT1A1 SPATA6L G0S2 POMC BSN IGSF10 HTR1B VWC2L GABRB1 TXNDC5 HJV GDPD3 UCN3 HSPG2 KCNA3 SLC18A1 TTLL10 CYSRT1 NCR3LG1 NLRP14 COL8A1 KCNS2 MEIOC IGSF9B DDIT3 CCDC85C GDF15 NTN3 KCNH3 ZNF684 ABHD2 LOC122526780 APOBEC2 PTPRT RBM11 NSUN7 TSHR CLEC2L ZNF208 HPDL CNOT1 FIRRM UNC119B CLN5 IGF2R SLC34A3 MYO5C C1QL3 SSTR1 OTP RNF31 FBXL8 MMP24 EDNRA CDH4 GRIN2B ALK ATP8B3 RAPH1 TAC3 FGF17 CYP27B1 PDZD2 PEX12 CIDEC MTMR8 FAM163B KRTCAP3 IL6R H1-2 SLC16A3 UMODL1 DNAH2 TAMALIN ARHGDIB MYH6 PEG3 ZNF709 NEURL2 STRC SPATA31H1 TMEM140 NLRP3 DCHS2 TAS2R5 C11orf71 TYMP IDS NUDT7 CA13 COL6A3 DNAJB7 PRELP LPCAT1 CRACD GLP1R CD8A EVX2 FXYD7 KCNA2 GBP1
Column: Table_4.XLSX-Sheet1-Supplementary_Table_4_Differentially_expressed_genes_in_10uM_Morphine-treated_neurons
Caption: cutoffs, we identified 166 upregulated and 146 downregulated genes after morphine treatment in neurons (**Supplementary Table 4**)  Click here for additional data file

Genes (354): REL SOCS1 SOCS7 TTLL10 STRC AIFM2 HTR1B CRACD PEX12 YPEL4 GDF15 TNFSF9 MKX NLRP3 LSS LPCAT1 KCNH1 H1-2 TCIM GLP1R CERS6 EGR1 GP1BA PTPRT KRTCAP3 SLC18A1 DYNLT4 ABCA13 MFAP3 PCDHB6 APOE ZNF792 APOBEC2 FBXO2 DDIT3 HPDL KCNS2 ANKRD1 CITED1 FUT3 TAGLN CYP2J2 CHRM3 HEATR4 TMEM52 INHBB PCDHB8 RNF31 NSUN7 HEG1 FAM229A HES1 CCDC134 HK3 ARHGDIB PDZD2 MAMDC2 NYAP2 MLXIPL CXCL16 KCNA3 CALY DCHS2 KLHL34 SMCR8 ADPRH ZNF467 CNTNAP5 KCNH3 CEACAM19 GHR OTP WFDC1 TYMP OR2L13 DOK7 KIF26B HERC2 MYH6 ZNF460 TJP2 LRRC3 FGF17 DNAH6 GABRB1 MGAT2 MEIOC CYP51A1 ABHD2 LYPD6B NOP9 SNCG ZNF221 ZNF208 PRKCA AFAP1 ARRDC2 SPRED3 KCNN4 EDNRA PTDSS2 CCDC85C BIK TRIM7 ADCY1 ZSCAN20 DNAH2 PLAAT3 LIAT1 PGCKA1 UNC119B CLDN3 ITGA8 TM4SF1 PHKG1 MTCL3 NEUROG1 EN1 MYO7A CNOT1 RBM11 ADGRG2 MELTF INSRR PCDHA7 SRXN1 SLC18A3 KCNJ14 RAB11FIP1 ALG11 TNFAIP2 CYP27B1 NPAS1 TLL1 MTMR8 SYT2 ACTA2 GDPD3 NCR3LG1 NOTCH2NLC NOMO2 COL8A1 FXYD7 SPATA6L DIRAS3 VGLL2 CLN5 PRRC2B GPRC5A ZNF728 SOD3 SLC47A1 MYO5C FXYD5 PRSS8 TPSB2 C2orf66 DEMA1 KCNA2 SNX32 GCSH C11orf71 PLA2G4C CA13 SNAI2 H2BC15 RIMBP3 ATP10D COL6A3 MYL1 BGN MGP KCP LPAR3 NEURL2 ANKAR KIAA1210 NLRP14 IDS G0S2 TRPM3 IMPG2 UBAP1L DUSP2 PARL XYLB IL6R ALK CDKN1C APLNR CDH4 TAC3 UCP3 SLC34A3 LHFPL1 ZNF449 UMODL1 VAMP5 EVX2 TSHR COL21A1 PCBP3 MMP9 NOS1 GRIN2B GNG8 SLN ERICH2 UCN3 FBXL8 MMP24 TIGD7 PTH2 RHBDL1 UBE2V1 FAM163B PTPN14 RARB APBA1 ANO4 NAALAD2 SLC12A8 UTF1 RGR IGSF10 RUNX2 PCDHA4 HK2 IL17B FAM135B SHPRH MYOZ1 NID2 PCDHB4 TMEM81 USP44 C11orf96 NCOR2 BMP3 IGSF9B SSTR1 ADAMTSL4 SPICE1 RASD1 HIPK4 BSN CCNA1 METTL18 TXNDC5 KIF3B RDH16 HSPG2 B3GALT5 RTL6 HKDC1 FGF7 TMPPE MAEL PRSS33 SLC16A3 SLIT2 TMEM256 CCDC39 RAB39A NTN5 MBTPS2 CD8A SLC6A13 PRKG2 HOGA1 NUDT7 ACOT11 TAMALIN PLXNA4 ZNF709 HSD17B14 RBFOX2 PYROXD2 MYO15B CEBPD DRC1 RRAS TGM2 MYL9 IMPG1 SPATA31H1 HAPLN2 REN RIPK2 H2BC6 C1QL3 IGF2R ADCYAP1R1 PTPRC ZNF684 ACBD4 SPINT1 DNAJB7 CRYBG1 HJV TAS2R5 WNT3 SLC71A1 KCNIP4 FBXL18 SLC7A11 PRELP CCDC87 HUNK CYSRT1 RGP1 HDHD2 APBA2 C1QL1 ACER2 NKPD1 LTB4R KCNA6 SULT1A1 IDNK FIRRM MCM2 EVC ZNF534 RASEF TMEM140 TRANK1 OSBPL10 NCCRP1 OSGIN1 KIAA2012 CIDEC VWC2L USP37 CACNG1 PEG3 PCDHA5 MS4A8 ABCA8 TMEM176B RAPH1 WDR81 NBPF20 POMC CLEC2L SIGIRR CALML6 GBP1 ANO3 ATP8B3 N4BP2L1 NTN3 DNAH8 ZNF619
Column: Table_4.XLSX-Sheet1-Unnamed_1
Caption: cutoffs, we identified 166 upregulated and 146 downregulated genes after morphine treatment in neurons (**Supplementary Table 4**)  Click here for additional data file

Genes (203): SOX11 SERPINI1 DCN GABRA1 OLIG1 HMGN2 TIMP3 AGT BMPR1B ITM2A SYNE2 PMP2 MAP1B ANXA1 ATP1B2 SYNPR MT1G CRISPLD2 INSM1 HLA-DRB1 LGALS1 BIRC5 CNMD S100B CNDP1 TUBB SLA ITGAX SLAIN1 RAB31 POU3F3 APOLD1 TFAP2C CREB5 MOG CCDC167 LAPTM5 MSR1 HLA-DRA RPS4Y1 LRRK2 FOXG1 MLLT11 TMEM97 SOX6 LIN28A DNMT3B CLU MBP RNASE1 EVI2A CD9 KLF6 PEG3 ENPP2 TNC FOSB HNRNPH1 CCK IFITM1 ALDOC SATB2 SPP1 TUBA1A FGF12 ZFP36 CA10 CKS2 EOMES GPR183 VAMP5 SRGN ATP1B1 PLEK CRIPTO OSTC SNAP25 CPE GABRB2 C3AR1 A2M PTTG1 AQP4 CLIC1 CXCL8 VIP NAP1L3 QDPR SPARCL1 HLA-E SEMA5A MT3 SCG5 MLLT3 SCN2A PLP1 CNP SPARC RGS1 CD24 P2RY12 TM4SF1 EDIL3 IL1RAP NFKBIA DIO2 NUSAP1 GNG5 OPALIN NFIB B2M DPPA4 SAT1 MCM3 NNAT NEUROD6 ERMN CRYAB VIM IFITM3 S100A11 ROMO1 TMEM144 PDZD2 PLAT PON2 DPYSL3 RTN1 SLCO1C1 TNR STMN2 ATP1A2 PIP4K2A KLF4 DMRTA2 SLC7A3 CCNB1 MEGF11 L1TD1 NELL2 APOD CCL3 F3 SYT1 CD83 TF TOP2A LUZP2 TMSB15A GJA1 SYT4 RANBP3L ZBTB18 PDGFRA GPR37L1 SOX4 VSNL1 KPNA2 AIF1 TACC1 DCX NRIP3 BCL11A GAD1 UGT8 IL1B OLR1 TSPAN7 GSTP1 SLC1A2 CCL3L3 CEBPD PCDH15 TMSB10 SERTAD1 CLDN11 GABRG2 B3GNT7 PHPT1 ABRACL HAS2 HLA-DPA1 NREP CLDND1 MT2A CCL4L2 ALOX5AP CXADR GPR34 CKS1B PNMA2 ETNPPL CD53 CD74 SCG2 CLDN10 CCL4 RPLP0 SLC1A3 MDK MSX1 GJB6 XYLT1
Column: Table_3.XLSX-Suppl_Table_3b_Celltype_Design-Supplementary_Table_3b_Celltype_Design_Matrix_for_Deconvolution
Caption: deconvolution was performed as previously described using minfi package projectCellType() function (7, 41, 45). **Supplementary Tables 3**  Click here for additional data file

Genes (203): ATP1B1 XYLT1 MSX1 RPS4Y1 AQP4 SPARCL1 PON2 PDGFRA OLR1 OPALIN TMSB10 RANBP3L SLC1A3 CD24 L1TD1 B2M HLA-DPA1 MLLT3 C3AR1 BCL11A DIO2 OSTC ITGAX RNASE1 LAPTM5 FOXG1 SNAP25 ANXA1 CLDN10 CRISPLD2 PLP1 NAP1L3 SEMA5A A2M PIP4K2A LIN28A BMPR1B DCN CLU MT2A CEBPD PCDH15 OLIG1 LUZP2 SOX11 EOMES PEG3 DPYSL3 ZBTB18 SERTAD1 GNG5 SLA SLCO1C1 RPLP0 ETNPPL SCG2 CRIPTO CNP GSTP1 RAB31 CA10 SYT1 BIRC5 NNAT MT1G VAMP5 HAS2 CCDC167 EVI2A TF CLIC1 ALOX5AP GABRA1 SRGN GPR34 TMSB15A SLC1A2 MT3 TUBA1A GABRB2 HNRNPH1 IFITM3 ABRACL INSM1 DNMT3B CKS1B QDPR KLF4 APOLD1 GPR183 PHPT1 VIP IL1B LRRK2 MEGF11 SOX6 VIM CXADR VSNL1 TSPAN7 CNMD TIMP3 NRIP3 KLF6 EDIL3 RGS1 GPR37L1 SERPINI1 TMEM144 P2RY12 PLEK SLAIN1 SAT1 PMP2 CKS2 ATP1B2 CCL3 MSR1 TFAP2C UGT8 F3 KPNA2 STMN2 FOSB CD9 DCX AGT ENPP2 TUBB MAP1B IFITM1 NREP CCL3L1 TACC1 GABRG2 HLA-DRA CXCL8 NUSAP1 CRYAB ROMO1 SATB2 DMRTA2 ZFP36 CCNB1 GAD1 PTTG1 CPE SYNE2 TMEM97 GJB6 HLA-DRB1 LGALS1 CLDND1 FGF12 PLAT NEUROD6 CLDN11 CD53 HLA-E DPPA4 SLC7A3 CCL4L2 NFKBIA POU3F3 MDK SPP1 SYNPR NELL2 PDZD2 PNMA2 CREB5 SOX4 RTN1 SCN2A MOG MLLT11 IL1RAP CD83 SCG5 MBP SYT4 MCM3 ATP1A2 S100A11 GJA1 CCL4 TM4SF1 TNR HMGN2 SPARC ITM2A CD74 B3GNT7 CNDP1 TNC S100B NFIB ERMN ALDOC TOP2A AIF1 APOD CCK
Column: Table_3.XLSX-Suppl_Table_3b_Celltype_Design-Unnamed_1
Caption: deconvolution was performed as previously described using minfi package projectCellType() function (7, 41, 45). **Supplementary Tables 3**  Click here for additional data file

Genes (145): GPR37L1 HSPB8 PTGDS VEGFA TF XPR1 MOG CABP1 CNTNAP1 DPPA4 PLEKHB1 TRIM67 LGI3 CCN1 IGFBPL1 GJB1 NPR3 AGT IGSF3 COL4A1 WIF1 ETNPPL BTBD17 SOX11 KLK6 GJB6 FN1 VAMP1 ENPP2 SLC4A1 APOE SERPINE1 DNMT3B KLF2 KRT18 OPALIN RCAN2 SLA MAL POU5F1 CRH TUBB2B ITPKA NPNT LPL TESPA1 UNC13C MEX3A CST3 SCN1B SNCG MT1E SOX4 KRT8 ALAS2 BCL11B RGS4 SATB2 TNC GNG8 TRIM71 CD24 ST8SIA2 NEUROD6 DCX CLDN6 HBA2 NPPA SOX5 TRH CRIPTO LIX1 SHISA2 APC GPC2 ID1 SPARCL1 ALDH1A1 ELN CLDN5 DOK5 HBA1 VRTN HAPLN1 PACSIN1 IGFBP5 TMSB15A LYNX1 SLCO1C1 CLU HSD17B6 RAMP1 CYP2S1 C1QL4 ZSCAN10 CARNS1 CXCL14 ANGPTL4 NEFH AHSP FEZF2 CAMK2A GABRD CNDP1 APOC1 APELA MAG SNAP25 ERMN HBB BACH2 MBP L1TD1 ZFP36 BHLHE22 HBG2 PRDM14 TMEM144 ISLR2 MN1 CRYAB DACT1 PMAIP1 LIN28A NFIB APOLD1 RPH3A NEUROG2 S100B PLP1 HBM TTR PADI2 KCNS1 SALL4 FABP7 TUBA4A DRAXIN ADM COL4A2 MT3 RERGL DIO2 DPYSL3 GABRG1
Column: Table_3.XLSX-Suppl_Table_3c_Maturity_Design-Supplementary_Table_3c_Developmental_Stage_Maturity_Design_Matrix
Caption: deconvolution was performed as previously described using minfi package projectCellType() function (7, 41, 45). **Supplementary Tables 3**  Click here for additional data file

Genes (146): DNMT3B CLU APELA DCX MAL COL4A1 MN1 NEUROG2 MAG FEZF2 SLA CLDN5 HBM ISLR2 ALAS2 CCN1 LPL SOX5 BACH2 GJB6 MT3 LYNX1 TUBA4A PRDM14 KRT8 HSPB8 BHLHE22 RERGL GABRG1 CRYAB CST3 MBP GPC2 GNG8 MOG SLC4A1 TRH RPH3A ERMN HBB CRH C1QL4 RAMP1 GPR37L1 COL4A2 MT1E ETNPPL PTGDS SNAP25 KRT18 LGI3 CNDP1 SPARCL1 APC ADM PLP1 CD24 IGFBP5 FABP7 CRIPTO GABRD L1TD1 SOX4 ZSCAN10 DRAXIN DACT1 TNC SERPINE1 ID1 CYP2S1 CARNS1 MEX3A SLCO1C1 GJB1 TRIM71 KLF2 NPNT RGS4 LIN28A CABP1 DIO2 CNTNAP1 RCAN2 CLDN6 SATB2 SNCG OPALIN SALL4 VAMP1 ST8SIA2 KCNS1 NFIB TF TUBB2B APOE TESPA1 NEUROD6 WIF1 AHSP ALDH1A1 HAPLN1 HBA2 DPPA4 ZFP36 APOLD1 AGT DOK5 HBA1 LIX1 TMSB15A HBG2 CXCL14 TMEM144 IGFBPL1 ITPKA VRTN KLK6 NPPA FN1 XPR1 ENPP2 CAMK2A TTR SHISA2 PLEKHB1 SCN1B IGSF3 ELN APOC1 UNC13C POU5F1 NEFH PACSIN1 VEGFA PAK6 BCL11B PMAIP1 NPR3 BTBD17 HSD17B6 S100B SOX11 DPYSL3 ANGPTL4 PADI2 TRIM67
Column: Table_3.XLSX-Suppl_Table_3c_Maturity_Design-Unnamed_1
Caption: deconvolution was performed as previously described using minfi package projectCellType() function (7, 41, 45). **Supplementary Tables 3**  Click here for additional data file

Genes (294): CENPI H2AC8 MMP9 ACRBP C5orf34 RAB26 REPS2 SYTL2 CDKN2B OMA1 DEGS2 SLC22A15 FBXO2 SPSB2 STRIP2 PHACTR2 GPR149 BMP4 SLC9A4 CDCA5 TLL1 PLSCR3 TEK ANKRD18A TMEM229B SCX SYCP2L C1QL1 SYCE1L RHBDL1 BMP8B INSYN2A SH2D7 TMEM176A KCNJ10 RASSF5 SLC25A21 LIPT1 RHCE POPDC2 TMEM74B KCNH3 GEN1 TPSG1 LRRC36 HSPA2 CABP7 GPR39 EFCAB12 PPP1R1B ITIH2 ZNF474 ADGRG2 RHOJ CYP26B1 LURAP1L PET117 SYNE4 DHRS4 RAB29 KRT8 NOTUM TMPRSS6 DENND2C GPBAR1 CORO6 IGFBP3 RDH16 MATK OTOF ANG SH2D4B TMEM191C CENPK CAPN6 KRTCAP3 OR2T8 EFNA1 PLIN5 ME3 NPY2R FOLH1 DGAT2 PLGLB1 KCNH4 TRIM17 IFITM1 ACSF2 SPDYE3 TFAP2E ZNF565 RRH SMIM43 USP50 COL24A1 FAM185A VWCE USH1G CDK5RAP3 FHIP1A SCUBE2 VWA5B2 NOS2 CATSPERG PRR29 CRHBP BRINP3 MGARP DCST2 SYNPO DRD4 PITX2 FAM110D GFAP ESAM COL12A1 CCDC170 GRIN3B RAD51AP1 CREB3L4 OIP5 CCR10 FTCDNL1 ATP8B3 EBLN2 CCDC102B ZNF214 EPPK1 TRIM48 PRKCG UGT8 RGPD2 SRPX ESCO2 POLR2J3 KIF12 CLDN4 SHISAL2A CARTPT CPNE6 TMEM217 SLC16A6 ARSG SH3BP1 RGS9 DEFB131B MUC3A LYPD6B SPATA46 HSF4 ZNF410 EDDM13 PRR22 KANK4 ADAMTS17 DRC4 MTBP HHIP PCDH12 KLLN NRTN RTKN2 POLD4 H2BC14 CCDC80 RAB7B TRIP13 THPO IGSF22 HELT RRM2 COL4A4 MADCAM1 SNTG2 CDH26 ANXA1 PXDNL CRYBG2 FBLN2 SLC9A5 EPHA8 ATG10 SCHIP1 ACTA1 PPP1R17 H1-0 PCDHGB3 APLF RYR1 BCL2L2-PABPN1 CHRNA2 IFIH1 RSAD2 ASIC4 ATP10B NPM2 MC4R DDX60 HRH1 OSGIN1 SELENBP1 NTN5 MELTF LIN28A MATN2 ANKRD1 DYNLT5 CGNL1 TRIM7 HNMT DDIAS TSPO GRAMD2B RUBCNL HERC6 DUSP9 CA13 KNDC1 CAVIN4 ACBD4 ACTA2 UAP1L1 DKK1 RUMY2 HPCA PPP1R14A TM6SF2 HYKK NKPD1 NMB NIPAL2 ALG11 SUV39H1 GLDN CNTN6 PLIN2 IL16 CD53 GNRH1 MUC7 LRRK1 DUOX1 SPATA31H1 PPP1R16B LTC4S NPIPB2 TBX18 OTUD7A FAAP24 PIH1D2 UTS2 NXPH3 THEMIS2 ZNF556 ASPDH FOSB RENBP MYBPC1 AKR1C3 COMT ALOXE3 YJEFN3 RANGRF LGR5 PPFIA4 ZNF665 GALP COL5A3 CDH3 ISLR MYOF GABRD FER1L6 PCSK9 SAMD11 CAMK1G CRLF1 SPATA6L UNC5CL GAS2L2 TNNT1 LMCD1 CYSRT1 PIGB RCN3 FMO4 CFAP184 ADAM11 TAC3 C20orf204 CCDC69 FAM163B PTPRE GIPR
Column: Table_9.XLSX-10uM_Cocaine_vs_Ctrl_Nom_Sumsta-Supplementary_Table_9_Differentially_expressed_genes_in_10uM_Cocaine-treated_neurons; Table_9.XLSX-10uM_Cocaine_vs_Ctrl_Nom_Sumsta-Unnamed_1
Caption: 166 upregulated and 146 downregulated genes after cocaine treatment in neurons (Supplementary Figure 4D; **Table 9**)  Click here for additional data file

Genes (192): NTN3 NTN5 GABRB1 STRC CALY IGSF10 MAEL MBTPS2 DRC1 CCDC87 ZNF449 CCDC39 UMODL1 CITED1 LPCAT1 KIF26B SNCG ADCY1 IMPG1 ADGRG2 RAB11FIP1 RRAS CNTNAP5 PTPRT IL6R INHBB ANKRD1 PLA2G4C EDNRA SNAI2 CCDC134 HAPLN2 NOS1 SLIT2 EVC HES1 CLN5 IGSF9B RUNX2 NPAS1 SLN OTP SYT2 CEACAM19 WNT3 SSTR1 KIF3B MELTF GRIN2B MYL1 MYOZ1 MLXIPL GLP1R PRKCA RASD1 HUNK TNFAIP2 ARHGDIB MGP SPATA6L COL8A1 KCNA2 CRACD CDKN1C UNC119B PCDHA4 BIK TAC3 VGLL2 PCDHB8 APBA2 ITGA8 UCN3 BGN NEUROG1 TRPM3 GNG8 CDH4 CLDN3 EVX2 BMP3 CYP51A1 PDZD2 HSPG2 TJP2 PCDHA5 PCDHA7 TAS2R5 SPINT1 RBFOX2 FXYD5 CCDC85C UBE2V1 TCIM SLC6A13 SLC7A11 HTR1B SPRED3 HERC2 TGM2 GDF15 OR2L13 IGF2R INSRR ACOT11 VAMP5 NOTCH2NLC FGF17 IMPG2 CHRM3 PLXNA4 RGR PCDHB4 NID2 MCM2 OSGIN1 DCHS2 LTB4R RIPK2 TM4SF1 KCNH1 PRELP DDIT3 EN1 CNOT1 APLNR MYL9 PCDHB6 REL APBA1 TMEM176B TSHR MMP24 ADAMTSL4 PTPRC UCP3 TNFSF9 GP1BA NLRP14 FUT3 BSN GPRC5A RAPH1 LPAR3 NUDT7 UTF1 CCNA1 CYP27B1 HEG1 GBP1 MKX COL6A3 DUSP2 SIGIRR NLRP3 TAGLN HK2 SOD3 ABHD2 SOCS1 MEIOC GHR IL17B PTPN14 ADCYAP1R1 REN ACTA2 CD8A MMP9 ALK ACER2 EGR1 KCNN4 POMC MYO7A RIMBP3 PLAAT3 CYP2J2 MYH6 CEBPD PTH2 VWC2L G0S2 C1QL1 RARB TLL1 NYAP2 APOE TYMP RBM11 HJV FGF7
Column: Table_6.XLSX-Cells_DEG_in_GO_BP-Unnamed_1; Table_6.XLSX-Cells_DEG_in_GO_BP-Unnamed_2
Caption: extracellular matrix structure, calcium ion binding, cell adhesion, tissue development, and growth factor activity (**Supplementary Table 6**)  Click here for additional data file

Genes (108): TSHR CLEC2L KCNH1 MYL1 KCNA6 CXCL16 CD8A PLXNA4 GP1BA ACBD4 SULT1A1 FBXO2 TNFSF9 KCNJ14 IL6R PTPRC PRELP RGR BMP3 PRSS8 CLDN3 GLP1R APOE IGF2R PARL PCDHB6 RARB PCDHA4 WNT3 CRYBG1 NLRP3 IMPG1 HAPLN2 LPCAT1 COL8A1 MYL9 IMPG2 PRSS33 TAS2R5 ABHD2 UCN3 FGF7 OSGIN1 SSTR1 DCHS2 CALML6 PTPRT NAALAD2 PCDHB8 NOTCH2NLC TGM2 GDF15 KCNIP4 ACOT11 HK3 LTB4R RHBDL1 INSRR COL6A3 CHRM3 PCDHA7 UMODL1 HSPG2 ADGRG2 KCNA3 HEG1 EDNRA ALK CDH4 RASEF HTR1B SYT2 INHBB TLL1 GABRB1 LPAR3 COL21A1 APLNR SLC12A8 NID2 TPSB2 GRIN2B GPRC5A HK2 TYMP IL17B KCNH3 MMP9 MGP PLA2G4C PCDHA5 POMC HJV FGF17 KCNN4 PCDHB4 ADCYAP1R1 GHR CLN5 IDS OR2L13 KCNS2 KCNA2 HKDC1 BGN SOD3 SLIT2 LYPD6B
Column: Table_6.XLSX-Cells_DEG_in_GO_MF-Unnamed_1
Caption: extracellular matrix structure, calcium ion binding, cell adhesion, tissue development, and growth factor activity (**Supplementary Table 6**)  Click here for additional data file

Genes (109): IDS NOMO2 GP1BA SOD3 TYMP HK3 HAPLN2 CDH4 COL6A3 IL17B KCNA6 GRIN2B SYT2 PCDHB4 PCDHB8 POMC PLXNA4 ALK IMPG2 ADGRG2 INHBB MYL9 TLL1 GPRC5A GDF15 LTB4R CLEC2L BMP3 ACBD4 IL6R KCNH1 ACOT11 APLNR PRELP TAS2R5 GHR FGF17 TNFSF9 OR2L13 CLDN3 UCN3 SULT1A1 KCNS2 HEG1 SLIT2 PRSS8 CLN5 HJV NLRP3 PLA2G4C KCNH3 PTPRC PCDHA4 COL21A1 DCHS2 LYPD6B WNT3 RHBDL1 COL8A1 PRSS33 MMP9 PARL SLC12A8 ADCYAP1R1 TGM2 ABHD2 TPSB2 APOE CHRM3 RARB TSHR CXCL16 LPCAT1 INSRR SSTR1 OSGIN1 RASEF PCDHA5 KCNJ14 HTR1B CD8A NOTCH2NLC KCNA3 FGF7 KCNA2 CALML6 HKDC1 BGN RGR GLP1R FBXO2 MYL1 PCDHA7 PCDHB6 GABRB1 NID2 CRYBG1 HK2 KCNIP4 LPAR3 UMODL1 PTPRT KCNN4 NAALAD2 EDNRA HSPG2 MGP IGF2R IMPG1
Column: Table_6.XLSX-Cells_DEG_in_GO_MF-Unnamed_2
Caption: extracellular matrix structure, calcium ion binding, cell adhesion, tissue development, and growth factor activity (**Supplementary Table 6**)  Click here for additional data file

Paper: PMC9978009
